Paper: PMC7477016 (part 2 of 2)
Gene lists read by software from the paper's tables and supplementary files (Rummagene). Names were converted to human gene symbols, whatever the organism studied; row order is not kept.

Column: mmc2.xlsx-Table_S9-Ensembl_ID
Caption: rehh3 software for which we observed a normal distribution of the absolute iHS values (**Figure S9**)  Data S1. Tables S6–S11
Genes (271): ABHD14A, ABHD14A-ACY1, ABHD14B, ACSM6, ACTR3C, ACY1, ADGRG7, ALYREF, AMER3, ANAPC11, ANKRD33B, ANKRD54, ANO6, AP1S1, APLP1, ARHGDIA, ARID1B, ARID3B, AS3MT, ATF2, ATP10B, ATP5MC3, ATP5ME, BAG4, BOD1L1, BORCS7, BRF1, BSDC1, C19orf38, C22orf23, C4orf33, C9orf43, CAGE1, CCAR1, CD160, CDH2, CDK6, CERKL, CFAP73, CLDN15, CLK3, CNNM2, COA5, COLQ, COX7B2, COX7C, CPED1, CPLX3, CSK, CTDSPL2, CYP17A1, CYP1A2, CYP2C8, DDHD2, DDX54, DGAT2, DRC10, DTWD1, DUSP7, DYNLT2B, EAF1, EDC3, EIF3J, EIF3L, EIF4EBP1, ERVMER34-1, FAM133B, FAM227B, FAM3C, FAP, FIS1, FITM2, GABRA4, GABRA6, GABRB1, GALR3, GCA, GCAT, GCGR, GDAP1L1, GDAP2, GLT8D1, GNA12, GNL3, GOLM2, GPATCH3, GPHRA, GPR148, GPR62, GTF2IRD1, H1-0, HACL1, HCST, HLA-DRA, HLA-DRB5, HNF4A, HTR1E, IFIH1, INPP4A, KCNH7, KCNJ8, KDF1, KDM5B, LAMC1, LARP6, LDHB, LMAN1L, LRFN3, LRGUK, LRRC37B, LRRC49, LRRC66, LSM1, MACIR, MCRIP1, MEPCE, METTL6, MGAT4C, MICALL1, MOGAT3, MYL5, NAT16, NBPF6, NEK3, NEK4, NEK5, NEUROD1, NEUROD4, NFKBID, NKX2-4, NKX3-2, NNT, NOL10, NPB, NR0B2, NSD3, NT5C2, NTS, NUDC, NYAP1, OR10A7, OR4A15, OR4A16, OR5B12, OR5B17, OR5B2, OR5B3, OR9K2, OSBPL7, P4HB, PACS2, PBRM1, PCBP4, PCGF3, PCTP, PCYT2, PDE3A, PDE4DIP, PDE6B, PDLIM1, PDPN, PDZK1, PEX1, PI3, PIGG, PILRA, PLBD2, PLOD3, PLPP5, POLR2F, POTEI, PPIP5K2, PPP1R27, PPP1R35, PPP2CA, PPP2R5C, PRDM2, PREX1, PROS1, PRPS1L1, PTPN18, PTPRK, R3HDML, RAB28, RALGAPA2, RARB, RBM48, RGS3, RITA1, RPL29, SCAMP2, SCLT1, SDS, SDSL, SEMA5A, SEMG1, SEMG2, SGCB, SGCZ, SHCBP1L, SIM1, SLC25A17, SLC49A3, SLC8B1, SLCO1C1, SLPI, SNX13, SOX10, SPACDR, SPAG17, SPATA18, SPATS2L, SPCS1, SPG11, SPINT4, SPOCK3, SSR1, ST13, SUZ12, SYT2, TBKBP1, TBX21, TENM2, TET1, TEX22, TFG, THAP10, THEMIS, TLR5, TM4SF19, TMED1, TMTC2, TOP2B, TP53TG3B, TP53TG3C, TPCN1, TPH2, TRNP1, TSC22D4, TYROBP, UACA, UBL7, UBXN7, ULK3, UNC50, UQCC5, USP46, UVRAG, VGF, VKORC1L1, WBP1L, WDR3, WFDC10B, WFDC11, WFDC13, WFDC3, WNT16, XRN2, ZBTB8A, ZBTB8B, ZC3H6, ZC3H8, ZCWPW1, ZDBF2, ZFPM2, ZIC1, ZNF141, ZNF514, ZNF536, ZNF732, ZNHIT1

Column: mmc2.xlsx-Table_S9-GeneName
Caption: rehh3 software for which we observed a normal distribution of the absolute iHS values (**Figure S9**)  Data S1. Tables S6–S11
Genes (278): ABHD14A, ABHD14A-ACY1, ABHD14B, ACSM6, ACTR3C, ACY1, ADGRG7, ALYREF, AMER3, ANAPC11, ANKRD33B, ANKRD54, ANO6, AP1S1, APLP1, ARHGDIA, ARID1B, ARID3B, AS3MT, ATF2, ATP10B, ATP5MC3, ATP5ME, BAG4, BOD1L1, BORCS7, BRF1, BSDC1, BTNL2, C19orf38, C22orf23, C4orf33, C9orf43, CAGE1, CCAR1, CD160, CDH2, CDK6, CERKL, CFAP73, CLDN15, CLK3, CNNM2, COA5, COLQ, COX7B2, COX7C, CPED1, CPLX3, CSK, CTDSPL2, CYP17A1, CYP1A2, CYP2C8, DDHD2, DDX54, DGAT2, DRC10, DTWD1, DUSP7, DYNLT2B, EAF1, EDC3, EIF3J, EIF3L, EIF4EBP1, ERVMER34-1, FAM133B, FAM227B, FAM3C, FAP, FIS1, FITM2, GABRA4, GABRA6, GABRB1, GALR3, GCA, GCAT, GCGR, GDAP1L1, GDAP2, GLT8D1, GNA12, GNL3, GOLM2, GPATCH3, GPHRA, GPHRB, GPR148, GPR62, GTF2IRD1, H1-0, HACL1, HCST, HLA-DRA, HLA-DRB1, HLA-DRB3, HLA-DRB5, HNF4A, HTR1E, IFIH1, INPP4A, KCNH7, KCNJ8, KDF1, KDM5B, LAMC1, LARP6, LDHB, LMAN1L, LRFN3, LRGUK, LRRC37B, LRRC49, LRRC66, LSM1, MACIR, MCRIP1, MEPCE, METTL6, MGAT4C, MICALL1, MOGAT3, MYL5, NAT16, NBPF20, NBPF6, NEK3, NEK4, NEK5, NEUROD1, NEUROD4, NFKBID, NKX2-4, NKX3-2, NNT, NOL10, NPB, NR0B2, NSD3, NT5C2, NTS, NUDC, NYAP1, OR10A7, OR4A15, OR4A16, OR5B12, OR5B17, OR5B2, OR5B3, OR9K2, OSBPL7, P4HB, PACS2, PBRM1, PCBP4, PCGF3, PCTP, PCYT2, PDE3A, PDE4DIP, PDE6B, PDLIM1, PDPN, PDZK1, PEX1, PI3, PIGG, PILRA, PLBD2, PLOD3, PLPP5, POLR2F, POTEI, PPIP5K2, PPP1R27, PPP1R35, PPP2CA, PPP2R5C, PRDM2, PREX1, PROS1, PRPS1L1, PTPN18, PTPRK, R3HDML, RAB28, RALGAPA2, RARB, RBM48, RGS3, RITA1, RPL29, SCAMP2, SCLT1, SDS, SDSL, SEMA5A, SEMG1, SEMG2, SGCB, SGCZ, SHCBP1L, SIM1, SLC25A17, SLC49A3, SLC8B1, SLCO1C1, SLPI, SNX13, SOX10, SPACDR, SPAG17, SPATA18, SPATS2L, SPCS1, SPG11, SPINT4, SPOCK3, SSR1, ST13, SUZ12, SYT2, TBKBP1, TBX21, TENM2, TET1, TEX22, TFG, THAP10, THEMIS, TLR5, TM4SF19, TMED1, TMTC2, TOP2B, TP53TG3B, TP53TG3C, TPCN1, TPH2, TRNP1, TSBP1, TSC22D4, TYROBP, UACA, UBL7, UBXN7, ULK3, UNC50, UQCC5, USP46, UVRAG, VGF, VKORC1L1, WBP1L, WDR3, WFDC10B, WFDC11, WFDC13, WFDC3, WNT16, XRN2, ZBTB8A, ZBTB8B, ZC3H6, ZC3H8, ZCWPW1, ZDBF2, ZFPM2, ZIC1, ZNF141, ZNF2, ZNF514, ZNF536, ZNF732, ZNHIT1

Column: mmc2.xlsx-Table_S10-Ensembl_Gene_ID; mmc2.xlsx-Table_S10-Associated_Gene_Name
Caption: rehh3 software for which we observed a normal distribution of the absolute iHS values (**Figure S9**)  Data S1. Tables S6–S11
Genes (44): ACSM6, ANO6, ARID3B, ATP10B, ATP5MC3, CD160, CERKL, CLK3, COLQ, CYP2C8, DGAT2, DUSP7, EAF1, FAM3C, FAP, GABRB1, GDAP2, GNL3, GPHRA, HACL1, MACIR, MEPCE, METTL6, MGAT4C, NEK4, NEUROD1, OR9K2, PDLIM1, PDZK1, POLR2F, RARB, SCAMP2, SGCB, SOX10, SPACDR, TENM2, TEX22, THAP10, UBL7, UQCC5, UVRAG, WDR3, ZCWPW1, ZIC1

Column: mmc2.xlsx-Table_S11-Ensembl_ID; mmc2.xlsx-Table_S11-Gene
Caption: rehh3 software for which we observed a normal distribution of the absolute iHS values (**Figure S9**)  Data S1. Tables S6–S11
Genes (37): ACSM6, ANO6, ATP10B, ATP5MC3, CERKL, COLQ, CYP2C8, DGAT2, DUSP7, EAF1, FAM3C, FAP, GABRB1, GDAP2, GNL3, GPHRA, HACL1, MACIR, METTL6, MGAT4C, NEK4, NEUROD1, OR9K2, PDLIM1, POLR2F, RARB, SCAMP2, SGCB, SOX10, TENM2, TEX22, THAP10, UBL7, UQCC5, UVRAG, WDR3, ZIC1
